Paper: PMC7247147
Gene lists read by software from the paper's tables and supplementary files (Rummagene). Names were converted to human gene symbols, whatever the organism studied; row order is not kept.

Column: 12863_2020_860_MOESM3_ESM.xlsx-Additional_file_3-Unnamed_5
Caption: followed by single-nucleotide variant (SNV) and small insertion and deletion (InDel) calling resulted in 2**3**  Additional file 3. Twenty-three shared homozygous protein-changing variants in both sequenced cases. The frequency of the corresponding genotypes in the variant catalogue of the 1000 Bulls Genome project are given
Genes (16): AJAP1, CACNA1I, OPN3, POMK, CFAP46, PARD3B, MTBP, CHRNB3, ANK1, CARS2, USH2A, WDR64, IL17RA, KNDC1, EEF1B2, DMBT1
